Source: Rummagene, which extracts columns of genes from supplementary tables. Genes are given as human symbols even where the study used another organism, and not in the table's order.

Genes (2109): UFL1 COX17 RAB8A COQ8A NUTF2 NOL11 RNF181 KCTD5 HNRNPL NDUFA6 AIMP2 ANKLE2 MPC2 PLEKHF2 ERCC1 CDC37 PYCARD UTP23 DARS1 DDX3X VTA1 OS9 SCCPDH BUD23 TUBA1C GAA UBAP2 DNAJC21 GDI2 CAPZA1 EIF3G UFM1 CCAR2 EIF2S1 SEC22B PSME3IP1 GSN ACO2 LAMTOR5 CGAS ATP5F1A ZFP36L2 TUBB RPS17 TXN GFI1 PSMA5 ACAT1 GRPEL1 POLR2H RNASET2 SNTB1 NTPCR POLD1 PPAT PRKAR1A EAPP UHRF2 VAT1L PSMA1 PRPF18 CYBB RPL7L1 PHPT1 OLA1 GTF3C4 NDUFB11 PAICS TWF2 HSPA6 ARF1 PPP1R7 MANF POP4 GOLPH3 ACTG1 FLI1 TACC3 WDR75 BCKDHA HCK SEC24C UBE2M CHCHD2 SHKBP1 MTAP RRP1 PIAS4 JPT1 SLX9 STARD7 ANXA4 SEH1L ZMIZ1 UBE2Z SMC3 IARS1 TRAF6 ARHGDIB BNIP2 UBXN7 DYNC1H1 TIMM23 MAPK1 PAPSS1 SNRPB2 VAV1 ATP5MG TCEA1 SRP68 SPTAN1 PSMD6 CFAP20 ACACA DDX52 SMC1A SIN3A AARSD1 GRSF1 NDUFB10 DNTTIP2 YWHAH EIF3B NADK2 GEMIN4 NCAPH ADISSP RNASEH2A NAA10 ATP5PB RPS6KA3 NUDT21 USP1 MCM4 NUFIP2 ISG15 AP2A2 GOLT1B FBXO7 THRAP3 IQGAP2 TKT CYTH3 RGS10 PPIL1 SF3B4 MOB3A IPO4 PSMC3 PNO1 PA2G4 KIF5B RUFY1 C10orf88 EIF5 DDX5 PFN1 DUSP3 UBA52 SUMF2 LAGE3 HDHD5 SMARCC1 EEF1D ARID1A GSK3B TSPO RABL6 EMC7 MAP3K2 MTHFD1L STK10 EIF4A1 SLBP NASP MRM3 RMDN1 RPS19 ARHGAP11A WDR4 RPS7 PAFAH1B2 CHLSN HSD17B11 UXS1 KIF14 TOM1 TBCB PMPCA UBQLN2 FNDC3B SARNP NDE1 MINPP1 SNRPE UTP14A NOC4L CDCA8 UMPS PPP1R8 CHAMP1 KHDRBS1 PSMB2 TOLLIP XPO1 ATAD1 THOP1 HACD3 RECQL PSMF1 IDH2 PTPN6 GLO1 HSPD1 ACTN1 LMAN1 RPL29 DNAJC9 ACTBL2 ZNF521 HSPA4L HEBP1 ATIC CTCF ECPAS WDR76 LRPPRC ACTR2 VPS18 HOOK3 GATAD2B NT5DC1 EIF3M PPT1 SCPEP1 RPRD1B PEA15 HSPB1 SF3B2 ACAT2 CYB5B SAE1 NDUFA8 NDUFA12 SYMPK EHD1 VCPIP1 USP10 IDI1 PSME1 CBX5 ADK LAMP1 OTUD4 AHCYL1 GALK1 POLDIP3 SF3A1 UBE2R2 OSBP PSMC5 UBE2A MRPL1 ARID3A CLPX COLGALT1 RUVBL2 HLA-E KIF20A RAB14 RANBP2 ARL8B ATP6V1B2 RPAP3 RCL1 POLD2 CAPNS1 CANX FKBP4 FUBP3 COXFA4 ACTB DRAP1 HDAC1 TMX1 NELFA GTF2E2 UBQLN4 MORF4L2 SGTA RPS11 RTCB TXNDC12 COPZ1 DCUN1D1 RHEB AKR7A2 WDFY1 UBE2T WDR3 CBX3 TXNL1 ZCCHC8 PPP2R2A BRD3 PLAUR GTF2A1 PTK2B ADRM1 TFB2M NSFL1C PRIM2 TOMM34 RAP1B PIK3CG PRRC2A CBR1 AFF1 ARHGEF1 RPLP1 RTF1 COX5A PDCD10 CST3 RING1 RPL37A TRA2B IL4I1 HLA-B TIMM10 SACM1L SRP19 AGO2 CPD CNN2 RPS21 EIF1AD SCO1 RPL22 SYK RPL13A GNAI3 NSDHL ATP5F1D AAMP TOR1B CAMK1 ADSS2 EIF4G2 PPP1R9B MCM5 ANP32E KARS1 GNB1 RPL13 RPL7 MAT2B BZW1 BAG2 NXF3 STIM1 DIS3 EEF1B2 RBM3 SPC24 FAM162A APMAP RTF2 LAT2 KPNA2 SWAP70 CALR MYDGF TRMT112 LONP2 GLG1 NDUFV2 CENPF FKBP2 RPS13 WDR1 ZNF574 PCNP DOHH RPS12 SFXN3 UBE2L3 ARL2 PPP5C CDKN2AIP NRROS NRIP1 CHD8 PSME4 ABCB10 SPAG5 AGPS SUGT1 GET3 UBXN1 CAB39 YTHDF3 NME1 VARS1 EXOSC2 HAT1 PSME3 NCF4 IPO11 NOP16 POLE3 CPNE2 PSMB5 RNH1 WARS1 MTHFD1 HSPA5 UBE2O NOL7 LPCAT2 SFPQ DNMT1 RPS20 KDM1A TRMT1L GANAB LDHB RPIA FASTKD5 RP2 TTC17 IFIT3 PYGB PDE6D MIDEAS TFAP4 TRIP13 SPTBN1 CSTF1 SMC2 UTP18 DNAJC8 H2BC17 SLC16A3 WWP2 HCFC1 SLC38A2 SH3BGRL CTBP2 NUP153 MAP1LC3B PPIB PPP6R1 TUFM PRPS1 EIF4E DLST SF3B5 DDX39A SDF4 ALYREF COPS4 PELP1 H4C1 DBNL RFC3 EIF3J STAT1 NIFK ZC3HAV1 SF3A2 RIOK1 RPL27A HSD17B4 CTSG IRF3 ECH1 VRK1 GRB2 CUL4A BLVRA YWHAZ ILK CWC22 POLDIP2 LIMD2 ARHGDIA HEXB FYTTD1 CS ERLIN1 ATP13A1 GABARAPL2 H2AC14 DEK TPM4 SASH3 MDH2 SSBP1 STK4 P3H1 QDPR CHCHD3 CDC42 GTSE1 GCN1 GSTK1 UBR7 SNRPG MLF2 H1-2 NOP14 EIF5A HIF1AN GMFG DDX1 SNRNP40 TIMM50 PTGES2 FAF1 MYBBP1A TMEM33 UBE2J1 SPART ZNF281 SKIC8 SULT1C4 ALX1 ATP6AP1 RFC2 MRPS6 NFKB1 DDX42 VPS26A PSMD11 NCAPG SND1 ACBD3 APOBEC3C GTF2B CPSF1 ABRACL TPX2 ATP5MK PDP1 MIX23 SLC25A11 PTBP1 FTO TSN CCNB2 LRRC47 SDCBP OXSR1 UBE2E2 CDC40 NOC3L PRPF31 DCAF7 PITPNB RPS6 CYFIP1 GGCT GNS AHSA1 NRBP1 PTPN1 FRG1 GPCPD1 CCT3 RPL38 CDK17 EIF2S2 FAU CACYBP PHAX SPAG7 AIF1 TRIM38 CHORDC1 TUBA1B CNDP2 CLNS1A SORD SATB1 PRPF40A XPO7 LUC7L3 PTPA PRPF6 ITGA4 UTP11 UBA6 BTK SHCBP1 HSPA14 BRD4 PSMC4 TRUB2 SMAP2 WDR18 ZIC2 TBL3 MYLK MDN1 GMPPA MTMR6 NRGN SERPINH1 SRGAP2 PPP1CC NEDD8 CSNK2A1 PPID TFDP1 FKBP8 FARSB TARDBP CHMP5 HACL2 CHMP4B DNAJA1 HSPA9 NUP37 AGPAT5 TIMM44 CPEB4 OAT LRWD1 MATR3 NAPA FABP5 ARPC4 ABT1 RAB27A RBM42 FDFT1 ASF1B MSN GSTO1 PPP4R2 AFF4 CTSS MTHFD2 SUB1 ADH5 SPCS2 CDK2 CAPZA2 EIF2B4 RALB NUCKS1 CWC27 DMAP1 FAF2 ERAL1 FTL VAT1 ATXN10 POM121 RAB1A KIFC1 EXOSC10 LPL KPNA6 GINS3 ADNP CASP2 NNT DYNC1LI1 MTREX APEH AFG3L2 LETM1 VPS25 COQ5 SRRM2 EMILIN2 VPS37B PSMB1 WDR77 EIF4EBP2 PAPOLA ACAP2 PNP COPA VPS29 GART ARHGAP4 DDX3Y SEC11C DNAJC19 CA2 NUP62 UNG ZC3H4 ACADVL BLMH MCM6 TOR1A SNRPA ERLIN2 YPEL5 MIB1 CORO1B AQR BCCIP ACP1 CZIB CTSZ TRMT10C GABPA NSF COMMD8 H2BC9 NUP107 ARPC5 ARK2N LGALS3 DNAJA4 KDM3B AAAS LSM8 GPKOW SRSF1 DR1 TXNIP SLC39A7 ALDH1B1 OSTF1 NANS VDAC1 RACGAP1 DNAJA2 HLA-C QNG1 GLRX3 GMNN OGA ATAD2 MBD2 ARF5 DNPH1 DUSP12 PABPC1 STEEP1 GSS GAPDH TRIM27 CDK4 RDX THOC6 TM9SF2 MX1 PDCL3 WASHC5 RPA3 TPRKB EIF2B1 GINS1 TESC ATP5ME ZNF22 PDLIM7 LSG1 ARHGEF6 TMED9 CCNB1 BAZ1A RBM34 ERP44 GOLGA8R LRRC40 PPP1CB TPP2 HMG20B KANSL1 RNMT LRPAP1 VPS16 PPP1CA PWP1 RAB2A GBA1 RPS3A MICU2 TOR1AIP1 SEC62 XPO4 NOP58 NDUFA5 PSMB7 CYCS PPIF PSMD9 ARFGAP2 AKAP11 SLC25A6 BLVRB MYL1 NUP43 RPS15A HINT1 CCT4 LTA4H APOC2 SLC1A4 CCT2 USP9X PSMD14 TMEM165 FEN1 H3-3A UCK2 SCYL2 HMGB1 NPLOC4 IRF8 GTF3C5 GMPS ZNHIT6 RPL3 RPN1 COX6B1 THOC2 FKBP5 UBE2N FLOT1 AARS1 ZNF217 ATP1B3 RO60 NCOA5 CHID1 TIMM13 COPS3 PSMA2 MAD2L1 DHX9 SEC63 PIK3AP1 PLCG2 NUP205 P4HA1 MICAL1 DHPS DSTN XPO5 DDX19B VPS35 ARF6 BOP1 HSDL2 SUMO1 RHOA OTUB1 RAB7A GOLIM4 PPP1R27 CBL RTCA TOMM22 AP1G1 DDX21 SQSTM1 BCAP31 CSNK2B TYMS ACTR3 CPSF3 RIOX1 RAB21 TTLL12 CMIP SCRIB PBK ARHGEF40 RRS1 ENO1 SLC30A1 SNRPC GTPBP4 RREB1 HSPBP1 COPS6 SUGP1 TIA1 CAND1 CDK5 PSMC2 NUP88 WDR70 CLEC11A MAFG NOC2L SUPT6H KCTD12 CRYZ UBE2E1 ZYX UNC13D TXLNA TAF7 PGM1 RPS16 CLIC4 GCLC SEL1L DHX8 B2M FASTKD2 PSMD10 STT3A CCNK PRG2 DYNLT1 CNOT9 PLRG1 SSB ACY1 NCF1 HDGF STAG2 DPF2 ABCF2 HSD17B12 AHNAK CENPV COPG2 CCNT1 RBM4 PPP1R18 TXLNG PLEK UCHL3 CSK NUDC SQLE ZFAND5 VAMP8 RCSD1 BASP1 SART3 SMNDC1 TFEB EDC3 CRKL UBE2D3 NDUFB1 SF3B6 RPA2 PPIA GOSR1 RCC1 ECHS1 TMOD3 CKAP4 LGALS8 PPP2R1A IPO5 ELAC2 LYZ TRIM21 NUP58 C9orf78 GRWD1 YTHDF1 HSPA4 CDC123 ZNF503 VBP1 CSNK1A1 ASF1A YWHAQ RB1 RAD23B GBE1 AURKA CTPS1 RPLP2 NUP133 NDUFA10 TMED2 NDUFAB1 FAH PM20D2 RPL14 DDT CNKSR3 RBM12 CSRP1 NAT10 DNAJC7 STMN1 LSM2 PSMD2 PHYH SYF2 S100A11 UNC5C LMNB2 TSLIG3B SAFB FLOT2 ERAP1 PGAM5 PREB RAE1 HMGCS1 ADSL ORC1 RPS27 ASCC3 ALG2 YBX1 DCTN2 RANBP9 RPS25 PFAS UQCRQ MED18 SLAIN2 RAB11FIP1 TSFM ZNF888 GID8 SNW1 CERT1 PMPCB TMSB4X HNRNPA0 TIMM17A MCM2 MMP14 PFDN1 PGK1 MLLT1 AURKB TK1 CISD1 SOAT1 MFN2 DDX27 CCT8 TBC1D5 HMGB2 PSMB3 RPS23 RRP1B IBA57 ALDH5A1 COPS2 PSMD12 STOM IVNS1ABP AKR1B1 EIF6 EIF3E POLR1A TUBB6 NKRF MMP9 TLN1 PPM1A USO1 TFIP11 MRTO4 CNOT2 RPL18 EEF2 KIF4A ZNF384 ME2 CORO1C TRIM25 NUDCD1 GOT2 PRDX1 SH3BP1 GPX7 RPSA ETV6 P4HB GIT2 CORO1A NLN HSPE1 GTPBP1 RPL10A SNRPA1 GALNT2 NUP188 RANGAP1 GNAQ POFUT1 NACA ALDH9A1 DHFR PDIA5 GRN MYL12A ZNF516 PHB2 POMP TBCA TNFRSF10A SERPINB8 HIKESHI CEP170 HBS1L EXT2 B4GALT5 RPL6 MRPS2 STRN CPNE1 SCAF8 PTPN11 DDX6 NAXE EP300 IPO9 RNASEH2C RPL15 MRTFA HSP90AB1 FASN EIF4G3 SH3GL1 TAP1 SMARCA5 GLUL PFKP ERH DRG1 RPS2 PRPF8 CCDC50 POLR2E STT3B DCAF13 FAR1 NHP2 TSNAX POLR2A MAPRE2 LAMC1 SRA1 CPSF2 RARS1 DKC1 TBL1XR1 TPT1 PSMC1 MAP2K2 NMD3 ABHD12 USP24 FADS2 RTRAF SPTLC2 TARS1 DDX17 LYAR RAB10 ARPC1A SNX3 PPP2CA LRRC8C IDH3A PHIP LZIC TMX3 RAP2C SAP30 TCF12 CHD4 TRAPPC5 TERF2IP COX6C MTCH2 FANCI PSMD3 PRPF3 RPL23 DYNLL1 RAN SERBP1 ATL3 AHCTF1 SLC75A1 TFRC ACTN4 HYPK PRPF38A FASTKD4 GRK2 ARCN1 TMPO ETF1 SNRNP200 AHCY FADD DLGAP5 LIG1 AKR1A1 IMPDH2 XAB2 SAMHD1 SUCLG2 ZNF184 ESYT1 IKBKG ALDOC NDUFAF2 TXNDC5 DNAJB6 ITGAL U2AF1 DPYSL2 DIDO1 IFIT1 YARS1 EEF1G RCN1 GEMIN5 CDK5RAP3 TBL2 POLR2B SPIN1 ACLY KPNA3 UBE2K ARSB NCEH1 SLC4A1AP C1QBP OBI1 ZYG11B SSRP1 IDH3B EFHD2 APPL1 DCXR TUBB8 STXBP2 SNX5 OGDH SLC25A5 RCOR1 GNA13 SCAF4 BRI3BP VPS4A DDX55 CAPG CSTA EZR THUMPD1 CNPY3 RPS3 PCYT1A DNAJB1 PSMB4 DDX20 PDLIM1 TIMM9 DYNLRB1 RRM2 DDX46 DOCK10 S100A4 NOSIP PAFAH1B1 MRPL14 ARPC2 RPL23A PSMC6 TMA16 LSM5 MRPS26 CMPK1 NACC1 HNRNPF LDHA DDX41 MYO1G SRP9 MAPRE1 SLC2A1 GTF2F1 MFAP1 NEK7 NOP2 MRPS31 SUMO3 GPX1 RPL9 NAB2 PPA2 ESD POLA1 POP1 MRC2 DHX38 RBM33 ACTL6A FAM120A GPN1 PDIA4 ZMPSTE24 CHERP ARMC1 NPM3 CBX1 ADAM10 CTDP1 AP5Z1 POR KIF2C MAU2 DCPS RPL27 ATP5PO LRRC59 PTOV1 MED1 NUDT5 SNRNP70 ZNF326 HMG20A GGH TOMM40 AIMP1 PYCR2 H1-5 CYB5R1 ISOC2 TFAM EIF4A2 PLK1 MRPL13 WDR6 SPCS1 DIAPH1 RNF2 SEPHS1 PNPLA2 EIF3C OGT CT45A3 RPL12 KRAS ABCD3 KDM2A RBMX STRAP BMP2K ANLN ATG101 RPS10 CNPY2 PBDC1 CCT7 USP15 SF3B3 G6PD NHERF1 PSMD8 CYC1 CHMP3 SRSF9 PRPS2 NOP56 RILPL2 HLA-DRA RABGGTA UQCRC1 HECTD1 WTAP CCDC137 BAZ1B GOLGA8M COPB1 RPL4 ITGB2 RCC2 BUD31 WDR36 PGAM1 PSMD4 HADH FBRS CTSD MTPN CSNK1E CCDC124 VAPA STING1 HMGB3 PUS7 BAG3 CHD1L PEX19 MACROH2A1 GPI SCOC PTP4A2 MAML1 EIF4A3 PDIA3 ATP5F1B TIPRL TTC1 TRIM33 EDC4 CUL1 LLPH BTF3L4 MZT2B CPOX IQGAP1 RPS9 RPL24 RPL11 RPL7A DIMT1 NUDCD3 FTH1 NCAPG2 SART1 IGBP1 RAF1 SUZ12 UBAP2L FKBP3 IRS2 RPL28 YTHDC1 MYH9 NCBP1 MMGT1 ARPC1B EXOSC4 NCAPD3 AZU1 KPNA1 MRPS14 TOP1 RPL21 CDC5L CDCA2 APEX1 UQCRC2 SERPINB1 ERO1A SMU1 SNRPF MAP3K20 RBM7 PITX1 PSMD7 SEC16A DHX15 LUC7L2 MTR SCFD1 SNRPD2 ELMO1 DOCK2 MEPCE PARP1 ERBIN CDCA5 RXRA CLIC1 GINS4 DDB1 NUCLEOLIN MRPS35 MGAT1 CHTF8 XRCC6 SUPT16H BRD2 PUM3 RPS4X COTL1 PLAA NCKAP1L DNAJB11 SMARCA2 CCT6A DNAAF5 HPRT1 ETFB HK2 ANKRD36C NMI SQOR RPL10 SNRPD1 UBA2 NDUFA9 DCK ATP6V1C1 MT-CO3 RPL35A POLR2I HCLS1 MDH1 PDAP1 GNB2 NDUFAF4 MRFAP1 EIF3L SRP72 NUF2 BCL2L13 TRIR WAPL RAB18 PNN TAGLN2 DARS2 DNAJB4 ANP32A RPL19 EBNA1BP2 MEX3C SMPD2 YWHAG PSMD13 VDR CUL2 RBM25 GTF3C3 EHD4 ATXN2L PAK2 ZBTB11 PRP4K SCML2 PSME2 SRP14 RER1 STK26 TPR CCNA2 CTNNA1 EIF2S3 HYOU1 UBL7 SERPINB6 FAM50A PRKDC BYSL PCNA DDX39B COPS5 LMNA PNPT1 TOP2A NARS1 GCLM RFK PAG1 SLFN11 UBE2I PARK7 TBCD CCDC47 CCND3 MRPL21 SPI1 GSDMD TMX2 MOB1A SETD3 CEBPE TPD52L2 PHGDH PSIP1 RNASE2 RUNX1 H2AZ2 FUBP1 MCM7 FAM3C ORM1 RSL1D1 SLC7A5 RASSF2 PWP2 HSPA13 TUBGCP2 UQCRFS1 DBI PSMA4 DNAJB12 ANXA2 RAB5C DRG2 AP3M1 CTSC DHODH COX4I1 PRDX6 RRP15 UBXN4 LBR HSPA1B PFDN4 ZNF24 NUP93 MRPL49 PGLS SATB2 VCP KIF22 CAD HNRNPDL ITGB1 PFKL CSTB GLRX5 HARS1 DNM1L NDUFB9 APBB1IP TOE1 RPL18A LARS1 DDX24 RPS26 APRT POLR3A SEC23A CES1 TMEM43 HSPA8 CHP1 MYO1F CSDE1 ZNF121 SUCLG1 RBM5 NEK9 VIRMA TCP1 UFC1 ABHD14B ILKAP EIF1AX ESCO2 IPO7 ANAPC1 HLX CREBBP PDCD5 ZFR STIP1 PDCD6 LYN WAS PPA1 RPL34 SRP54 NSUN5 LRSAM1 HP1BP3 XRCC5 HJURP UBE2C STAT5B NMT1 BRIX1 WDR33 MTA2 EXOC2 ARIH1 UBE2G1 HMGN3 UQCRB PPM1G RAD21 SEC23B SKIC3 PFDN2 WDR12 PIN4 PRKCD ARFGEF1 PCBP1 VDAC3 MAT2A ARF4 BMS1 HGH1 TCF25 RPF2 TYMP RPF1 TTI1 GSTP1 PDCD6IP KTI12 PIN1 MAPKAPK2 NIBAN1 BOLA2 NAP1L4 NUCB1 CNOT3 TOMM70 SRPRB ARPC3 LMNB1 RSU1 SPR TSR1 RUVBL1 HEXA HSD17B10 PCMT1 ASS1 ANXA5 TPP1 ANAPC10 AKAP8 LYPLA2 BZW2 MNDA RPA1 COA4 NDRG1 AARS2 WDR43 PIGS IK SNU13 NAA50 NUP155 ASPH EIF3K HADHA CDCA3 RACK1 PRPF19 CXXC5 RNPEP TUBB4B RNF20 CFL1 SBDS PPDPF ATP2A2 ZC3H15 PDXK GNAI2 MRE11 NOTCH2 ZMAT2 MCM3 NSA2 RAB11B STUB1 KPNB1 RPS8 NAA15 GRHPR RRM1 MLEC DNAJC3 ACTA1 RPL30 SRM FOXP1 OSGEP RABIF FLII ZNF414 TUBG1 PSMA7 IPO8 YWHAE TMED10 STAT6 SF3A3 NSUN2 HDLBP CAT IDE RPLP0 USP39 DNAJC2 ATP5F1C CDK6 BROX CRTAP MEMO1 PLXNB2 OCIAD1 GRK6 DIP2B LASP1 KPNA4 AGT NAGA STK38 PTRH2 ETFA S100A8 DCAF8 ADI1 AIP SNX2 DPM1 RPL32 PELO CLUH LGALS1 NUP160 TRIB3 IRF2BP1 HNRNPR APLP2 S100A10 SAR1A PDCD11 RPP40 PRDX2 COX5B RBX1 CCZ1 DDX18 SYNCRIP RNASEH2B HLA-A ACO1 WRN USP11 BTAF1 SSR1 ELP1 SKP1 MAGOHB PKM HNRNPM VASP SAFB2 CYRIB PRC1 PPP1R2 PSMB6 ETHE1 TPI1 RBM22 SRPRA PINX1 IARS2 PPP1R10 GLUD1 NUP210 ELOB GNL2 FKBP1A IDH1 G3BP1 SEC23IP SMC4 MT-CO2 MIF CNOT1 ESF1 PSAT1 RFWD3 EPRS1 MRPS7 ANXA1 SF3B1 SSR4 RMND5A BANF1 ABCF3 WDR82 FIS1 EIF3A CLN6 S100A9 PLEC PAFAH1B3 AATF RPL5 ZC3H11A ARHGAP45 MRPS27 PCK2 ERP29 CLK3 MAPK14 SEC61A1 BCAS2 TAOK3 RPS14 PES1 AAR2 SDHB HNRNPA2B1 YTHDF2 GPT2 TSC22D4 RPS18 CCDC22 VIM EMD TNFAIP3 YLPM1 NPEPPS IMPA1 JUNB EIF5B SDAD1 BDH1 CAP1 PPP2R1B YY1 ARHGAP1 CDK9 CSNK2A2 LCP2 HSP90AA1 DENND3 HCCS RBBP7 PLOD1 AP1M1 CBX4 H1-10 DTL HNRNPH1 TTC4 SH3GLB1 PRKRA RAB3GAP2 NDUFS4 AASDHPPT NRDC RASGRP2 KIF11 CHMP4A SLC1A5 ATP5MF TECR LSM6 TRIM28 ATP5PD RBM27 DDX49 PPIH RPL8 CPT1A PSMB10 ZFAND2A SNIP1 NCAPD2 SIRT2 PIAS1 METAP1 PREP HNRNPUL2 RAC2 MRPS34 EIF3F SNRPN PRCP UBQLN1 LMAN2 PSMB8 ALAS1 BRAT1 UBE2S ARHGAP15 EMG1 ST13 RPL35 TTI2 RPL17 ATP6V1E1 COPE CPT2 ATG3 PIK3CD TUBB4A TBCE SNAP23 HSP90B1 NAMPT TSG101 PFDN5 SEC61B PEBP1 HNRNPU GNL3L RAC1 CASC3 ELAVL1 EIF3I HDGFL2 NDC80 CYBA LAMTOR1 KCNN4 LCP1 SNRPB EIF4EBP1 MCMBP HMGN1 RPS28 VPS4B ACAA2 CDK2AP1 GGA2 RPS5 IGF2R CCT5 NIT2 NONO CARS1 SFXN1 RBM38 ACSL3 TOMM5 DLAT FBL AK4 ACTR1A EIF3H VPS37A WDR46 LARP1 CDC20 PRPSAP2 WBP11 ILF2 PCNT PRTN3 ABCE1 EEF1A1 PLIN2 BPNT1 KHSRP UBLCP1 EIF2B2 GFM1 GLA XPOT COPG1 MKI67 FXR1 PGM2 TGFB1 LACTB2 CDV3 PTPN7 ALDOA BUB1B SINHCAF FSCN1 DAZAP1 CNOT11 HGS PLOD3 UBE2V2 RIOK2 UBL5 COASY NOB1 HNRNPA3 ALDH18A1 ZNF148 EIF2B5 CDC73 PLBD2 UFD1 ELOC TALDO1 LPXN CDK1 CHMP7 FARSA MORC3 SLC30A7 RBM14 ATP5PF PSMA6 NDUFA13 RBM17 RHOG RUNX3 PDS5A GALNT1 TMBIM6 PSPC1 HECA HEATR1 FAM107B MMS19 PTPN12
Column: BLOOD_BLD-2024-027822-mmc2.xlsx-Table_S10B-Unnamed_1

Genes (1716): GMPS SNRPD3 CTSC CNPY3 CPSF3 PRCP ARHGAP4 HEATR1 CYB5R3 HSPB1 NUP155 CDC37 MAPRE2 HSD17B12 PHF6 KHSRP LARP1 RAF1 GNAI2 ATL3 DIAPH1 HP1BP3 DNAJB1 SRP19 H2AC18 GPN1 PAFAH1B2 HACD3 PES1 SAMHD1 COQ5 SNRPB ADRM1 INHBB MNDA NRAS COMMD9 ATP5F1C MTPN EIF4A2 EZR MAP4K4 DNAJA1 NRBP1 NDUFS4 RPLP1 STAG2 DEK CCT8 TOR1AIP1 RAB1A EXOSC2 SPART CYP20A1 GPX1 CD44 BZW1 TIPRL LTA4H TFB2M NUFIP2 RAB10 THOC3 SF3B1 BCCIP ERLIN1 UIMC1 VARS1 DDX1 SNRPA EIF5A PSME1 PCMT1 SRSF6 VPS25 MRPL12 STAT1 EIF3A NUP37 PSMD13 HYPK RNH1 HNRNPH1 UBL5 TCEA1 H2BC13 PCYT1A MAD2L1 HADH PDCD10 TXNIP PTPRC YWHAZ ITGAL NXF1 PPP2R1A PLIN3 CNN2 PAFAH1B3 MAT2B ACTR3 MTX1 PRKAR1A KIF5B UBQLN1 YARS1 LGALS1 MCMBP ACBD3 NPEPPS VPS35 KCNAB2 AP1M1 HNRNPA3 DYNC1H1 EEF1G YWHAG COXFA4 SRSF9 NOC2L NME2 ATIC HNRNPD MRPS27 MORF4L2 FASTKD4 NUCLEOLIN CCDC50 MIF4GD KATNAL2 NOL6 EDC4 CCNB1 ACSL4 FARSA CENPV GALK1 MYL6 SUCLG2 MIX23 AP2A2 NDUFC2 NAB2 IQGAP1 ABCF2 HSP90AA1 LUC7L2 S100A11 DYNC1I2 TUBA1A ORMDL1 TXN USP10 SYNE1 PEBP1 UBC APOBR ARFGAP2 PSME2 NDUFA9 PHAX CD74 YWHAB NUF2 COX17 PDIA4 WDR12 MGST3 RAB14 DHX29 PREP APLP2 RPL7L1 UQCRFS1 NUP54 GGCT OCIAD1 YWHAQ TIAL1 AASDHPPT KIF22 PFKL COPB1 STK26 MAN2B1 FXR1 EIF4A3 ELF1 SLC25A5 RPL34 NOP14 EBNA1BP2 POLDIP3 OXSR1 STK4 RANBP1 RPS19 RAB2A TIMM23 BUB1B IL1B RPL23A MCM2 PUS1 TPP2 NUSAP1 SRRM1 CLINT1 RHOG CLPX HSPA9 UBE2N SEC22B GOLGA8Q SMC3 HCFC1 RANGAP1 AP2A1 DDX19A TUFM PKM PSMA4 SF3A1 PM20D2 GALNT2 COX4I1 FRYL PRSS21 HNRNPU RPS9 TOP1 KIF23 GNL3 ADISSP GRPEL1 ZC3H4 SPAG5 RO60 DNAJC9 NUP85 PCM1 HSPE1 NOP58 ENO1 LARP7 DNAJA4 DBNL CCDC47 NEDD8 ARCN1 RCSD1 HSPA8 CCT7 CARS1 PSIP1 EIF4G1 HEBP2 PRKDC GPS1 WDR82 NOMO1 SUCLA2 DARS1 STAT6 ARHGEF1 NR0B1 NEK9 BYSL MAPRE1 DPM1 UAP1 TMED2 SEC23A NAT10 SND1 DDX56 AHCY PYCR2 PARVG AP2M1 SRPRA BOP1 GLUD1 TALDO1 COPZ1 RPL27A TPI1 SLC25A11 GET3 DIDO1 MORC3 SREK1 RPS14 MTAP MCM6 VPS4B HSPA6 LARP4 EIF4A1 NOC3L ATP6V1E1 RPS25 OGFOD1 RAB18 RRP12 STK17B TSLIG3B CDK9 ITGB2 P4HB LRCH1 PAIP2 NUP98 SNW1 SUPT5H PLEKHG2 GART PLAA PHB2 SUGT1 CAPN2 RHEB PCNA G3BP1 UBE2E2 CLIC1 POLD4 PSAT1 SLC25A6 PSMA3 MTA2 HAT1 ANXA6 UHRF1 RPS2 RPN2 NCSTN ATP6V1C1 GSTK1 MARCKSL1 FBXO5 MRPL4 COX7A2 H2AZ2 ARPC1B CSNK1A1 CAMK1 MAP3K20 GDI2 TMSB4X SSR1 HNRNPUL1 ACTN1 KPNA4 UFD1 IMPA1 LGALS9 POLR2A PRMT1 PPAT PRPF19 NMD3 MDH2 KCTD10 ACO2 SPCS3 RPL10 PRDX5 GCLC PDCD4 PPIA PPP4R2 COPA SNRNP70 CYC1 TMBIM6 HNRNPM PNP CLUH NASP MYO1F SRSF3 QARS1 RSU1 RAB6A NAE1 DNM2 PSMC5 RPL3 PSMC1 IDI1 ANP32A HUWE1 IRF8 LDHA PRMT5 SSBP1 DNAJC8 BCKDHA LMNB1 GFUS PPP1CB ACTA1 PDHA1 EIF3H WARS1 TNRC18 HNRNPA0 FAM120A ESYT1 STAU1 RBBP7 TOP2A DCTN2 MIF PPP1CA TAOK3 XRCC5 TFG DDX41 DCP1A PSMB3 H1-10 PTGES3 MEF2C RP2 XPO1 RPL11 RBM28 SNTB1 NNT RAB11B STAU2 AHSA1 LDHB PTPRE LUC7L3 SMC4 BPNT1 ABR UBE2C USO1 DERL1 CHMP4B NCEH1 PSMA1 RPL13A DLST DNMT1 PPA2 RUVBL2 CLN6 APOOL ZFR MAP2K2 UBE2I ST13 GGH SF3B2 ADK NDUFS7 YME1L1 CYB5B NUCB2 UBE3A NCF1 ELOB CTBP2 KIF11 FARSB RPL10A DAZAP1 TMX1 OLA1 TBCA ACADVL ANP32B YTHDF2 GATAD2B PA2G4 H2AC11 CORO1C FEN1 SAFB NAA50 TRIM27 SRP14 CBFB PAFAH1B1 GLO1 CYFIP1 S100A8 ODAD3 UBTF COPS3 HNRNPF BANF1 OPA1 CACYBP UBA1 BAX NAA15 PABPC1 PRPSAP2 RUNX2 RAN CDC5L PSMB7 RIF1 SDCBP NCBP1 YBX1 FOXK1 B2M CA2 ACLY SF3B4 SUB1 POLR2H HSPA5 BUB3 H2BC3 ARF3 COA4 DARS2 PSMD2 CSRP1 EFHD2 AIMP2 TLN1 TUBB DYNC1LI1 SEC11C FH RAB1B RFC3 TBC1D15 SNRPF COLGALT1 RPLP0 CSNK2A1 RFC5 RPS7 CHMP2A PDLIM1 PCBP1 U2AF1 AP1G1 CNOT1 CYRIB UMPS GFPT1 CCAR1 UBXN7 SLC4A2 DMXL2 GATD3 ATP2A2 SNRPD1 AEBP2 APC2 IDE PPP2R2A SEC24C IARS1 MAFG SEC23B COPS4 AKR1B1 BRD2 IST1 PPA1 ARL8B FUBP1 TTI1 TRA2B IL4I1 LASP1 RPS15A CYBA PSMD8 LPXN DDX19B TIMM44 IGF2R EEF1D MCM3 DNTTIP2 LPCAT2 SF3A3 DDX42 CSNK1D COX5A CKAP2 SMARCA5 MAPK14 SHMT2 UTP4 ERH CORO1A RAB8A KIFC1 PPM1G ACTR1A POLDIP2 CXXC5 FAM32A ARSB TPP1 C9orf78 ZWINT FSCN1 SEC31A EIF3B RPSA SQOR NCF2 MTHFD2 DPYSL2 CCT6A TRIM24 DNAJC19 PSMD7 NCF4 LMAN2 SMNDC1 SSB SCOC TFDP1 RPS16 ALYREF ASNS TMEM43 MYH9 SCAF4 HLA-C TRAPPC10 IMMT NUP188 SNRPE LACTB MTREX RCOR1 IPO7 USP7 KIF2C SEPTIN7 SEC63 DNAJB12 MYDGF DACH1 NAF1 RAD23B MAPK1 ARIH1 SEC61A1 HSD17B4 PUM1 ALDOC LRRC59 ERP44 SUMO1 RPL9 RARS1 PRPS1 IDH2 ACSL1 EIF3F RPL17 ERBIN RPL19 EIF3D PMPCA APEH IFRD1 PFDN2 ZC3H11A BAG3 TBC1D5 ZFAND2B PPID CS RFC1 SUPT16H CLPTM1L TKT LGALS8 UQCRC1 RPL18A DUSP12 CAPZB CAPZA1 LONP1 DDX39B RPL30 HNRNPC COX6C OGA NDUFA5 CSK PDIA3 EIF4EBP2 SON CHID1 EFTUD2 PUM3 SCPEP1 SRSF11 NUDT21 SQLE HK1 NONO ZNF207 SSRP1 CPNE3 HNRNPAB RBM7 PAK2 DBR1 ECH1 RCL1 TUBA4A COMT DNAJC3 GANAB HNRNPL BRIX1 CTBP1 ARHGDIB SEC61B SNRPC RASGRP2 TRMT1L DDB1 ITPR1 CCT4 GMFG S100A4 EPRS1 RPL18 TXNDC12 SF1 WTAP AVL9 DDX55 RHOA STIP1 BIN2 VRK1 PFN1 ACSL3 NDUFA6 TPX2 NUTF2 PIAS1 DIS3 EPB41L3 VPS18 RAB27A LMAN1 HSD17B11 ANLN CHAMP1 SNAP23 SCFD1 VAPA GOT2 PRKCD UNC13D ARHGEF2 MICU2 MAD2L1BP PDIA6 DPP3 ACAT1 DCAF10 GPCPD1 HLA-A RBBP4 LIMS1 CUL4A TUBB2B ETFA DLAT LARS1 ALDOA KHDRBS1 ZEB2 PFDN1 UBE2T XRCC6 CYBB MAGOHB SNX1 LAMP2 SNCA FBP1 NOP56 DYRK1A NDUFA13 DCUN1D1 MRE11 PRKACA PBK DHX9 PSMD14 CTSG USP48 POLD3 FASN NUP214 PSME3 SLC7A5 TXNL1 SFXN1 MAPK1IP1L INTS7 ACTL6A PDCD11 API5 SUGP2 RTN4 COPS2 YWHAH PLEC PRKCI DNPH1 NUP133 YTHDC1 IVD DOCK2 MRPS7 SCCPDH CFL1 RPS12 CCZ1 LAP3 CASP2 S100A9 IDH3A GLUL PSMB1 ZNF521 PARK7 RPL27 MARS1 CAND1 GSTM1 RAP1B TTLL12 ALDH9A1 CGGBP1 C1QBP RBM4 RCC1 RACK1 LAMTOR1 AIP GSTO1 GNS CDK6 INCENP ALG1 YY1 TBL1XR1 ECHS1 ACTR2 APEX1 SMARCA4 TMEM214 SPCS2 NCOA5 TRIM28 MTX2 USP5 TXNRD1 CST3 NAP1L1 RPS24 RPS5 THRAP3 SRRT RPL5 CSNK2B DNAJA2 NAA10 NDUFS1 EIF4B NAP1L4 GOLPH3 UGP2 TOMM70 HNRNPA1 GNB1 ARF6 RPS20 EXOSC10 PYGL SRM PDCL PPP3CA TMX4 ANXA1 MRPL57 RSL1D1 SH3BP1 STEEP1 MARK2 RPL35 DCK TBL2 UFM1 RAB7A GSPT1 FAU SMCHD1 IRF2BP2 EIF4G2 SLC30A1 CCT5 GARS1 SCYL2 BSG SLC3A2 DHX15 SH3BGRL3 AGFG1 NDUFAF4 CTNNA1 GABARAPL2 RPL22 RPA1 DDX18 SEC62 POFUT1 PUF60 EIF4E CCAR2 ADSL LYZ ARPC2 ARMC1 POTEE SNU13 S100P CBX3 FCRL3 GRN SERPINH1 TMED9 SUMO2 HNRNPA2B1 RAC1 FLNA SOX4 ATXN10 PCID2 PCBP2 SFN ARPC5 TMX3 ATP6V1B2 UPF2 FDFT1 BCAS2 EEF1B2 HNRNPH3 PDS5B GTF2I ANXA4 ARHGDIA SDHA PTRH2 MT-CO2 RPL7 PSMB9 RPL13 PRPF31 MCM7 HDGF MACROH2A1 UFC1 XPOT FUBP3 CLTA THUMPD1 PSMD4 UFL1 STAT3 LIMD2 ATP6V1A SRSF7 CAD PSMC3 CAB39 UBE2V2 FLOT1 PYCARD H3C15 BCAP31 PGAM1 MSN HDHD5 UCK2 RPL12 PRDX6 PTBP1 NOL11 LBR PTK2B UBE2G1 KIF2A SEPTIN11 APMAP PMPCB KPNA2 TM9SF2 VBP1 SUMF2 VAMP8 ECHDC1 CAP1 RFC2 NR3C1 AK2 PPP6C SRSF2 ESYT2 SMN1 TOR1B MMP14 HSPA13 DOCK8 STMN1 SF3B5 UCHL5 RNASEH2A GLB1 H4C1 C6orf89 SLC2A3 MBD1 DDOST ACTB GSTP1 SERBP1 PABPC4 OGT FKBP1A ZNF326 CUL2 SYNCRIP HSP90AB1 FAM107B AIMP1 ALDH18A1 ZNF281 RPL23 SAR1A ARAP1 LPCAT1 EXOC2 PITPNB PDCD5 SNX3 INTS3 GLS MYADM MYO18A PSMD3 P4HA1 SARS1 PSMB6 CMPK1 BAG2 CPD AGPS ZC3HAV1 ABCD3 CTSA NMT1 PDCD6IP ZNF687 DKC1 CARHSP1 DIP2B TUBA1B LYN NUP205 SYK DDX17 MOB3A ARID3A PFDN5 TOX4 MFAP1 PSMA2 CREB1 PPIH FMNL1 SLC1A5 HPRT1 PLOD1 MT-ATP6 ACTG1 GCN1 ATP5PB ALDH16A1 ARPC3 NSDHL CSTA MYH14 SNRPD2 EIF5B DLD ANP32E NUDC TMCO1 DCAF13 CUL3 WDFY1 SF3A2 EWSR1 CTPS1 IARS2 RPL6 SIN3A RAB8B CANX HYOU1 CLNS1A SRRM2 LRPPRC KARS1 ARPC4 HSPA1A SEC24D RBM39 DDX20 GNAI3 COPB2 SLC25A3 TOLLIP PSMD11 IMPDH1 SLC39A7 SEPTIN9 KTN1 UBE2M DUT HMGB2 RUVBL1 PTPA METAP1 NCLN SEPTIN2 NDUFV1 QKI SRP68 CPOX PPP6R1 NAPA MAPK9 UBE2V1 LETM1 GSS ARHGEF6 NSF MEF2D CLP1 IKZF1 RBMX CSE1L FYTTD1 DCAF7 ERLIN2 RPS3 CDC42 JUNB TSPO PECAM1 FKBP5 GBE1 PPIB MAT2A BTK TOMM22 OSBPL8 SHOC2 MCM4 YTHDF3 ADNP ALDH1B1 ADAM10 ERP29 CEP170 MBNL1 RUFY1 ABCE1 SF3B6 ATXN2L GLYR1 LRRFIP1 MTM1 LCP1 SUMO3 ECPAS MTR SF3B3 ILF3 SLFN11 MYBBP1A G3BP2 TPM3 SSR4 NUP93 PNN MTMR6 UBE2E1 VCP MATR3 DDX6 NDUFB9 NELFB EIF2B2 SERPINB1 GTF3C3 PSMD1 SLC20A1 CYCS TIMM50 HNRNPK BCLAF1 DECR1 RACGAP1 TLE3 NACA PTPN1 JUN VCL HOOK3 RAB5C CCT2 CHMP4A MAPKAPK2 CLTC CNOT7 LYPLA2 PARP1 TM9SF3 GTF2B WDR36 SRSF1 ELMO1 MKI67 PLIN2 XRN2 TARS1 NME1 EIF3M ZC3H14 TXNDC5 SMU1 UPF1 RPS11 ACTBL2 PYGB C1orf174 RTCB UGGT1 LAMTOR5 ATP1A1 DBI SIN3B SLK TIPE2 KPNB1 STAT5B TXNDC17 TARDBP CAPG PPP1R10 NAMPT BAG6 TMPO STOML2 DHX30 CT45A2 ILF2 ZMPSTE24 CTSD NDUFS8 CBL WDR43 VAT1L CAPZA2 IKBKB RECQL MYO1G DDX21 MDH1 ATP5MK UBE2S MOB1B ESD DYNLRB1 ANXA5 ATP5F1B BAZ1A SNRPB2 C1orf35 CPT2 LYPLA1 PSPC1 TIMM13 PSMA5 PICALM INPP5D FOXP1 SCP2 ME2 VAV1 ARF5 EP300 HCCS WDR18 PRPF40A PTPN7 ATP5MG BZW2 HCLS1 ABCB7 VPS26A NDRG1 GAPDH SURF4 NDC1 SATB1 RPS3A SUN2 CENPF DDX3Y PGM2 PRPS2 TUBB4B KDM1A VDAC1 XPO7 ALAS1 CDK1 RPS10 DOCK10 VDAC2 COPG2 NCKAP1L CENPH PTPN6 SMC2 GSR RBBP5 ATP5F1A MTHFD1 ELAVL1 UBAP2L PSMG1 ASPH ATXN2 STOM RPL4 RPS17 PPP2CB HADHA CNDP2 NPM1 PSMA6 DHX36 ANXA7 DTL HSP90B1 EIF6 CEBPZ AURKB AAAS HDAC2 PSMC2 NSUN2 PRDX3 EIF3C SMARCC1 NUP210 COPE PTMA CSDE1 LSM6 STMN2 CHCHD3 HSPH1 ATG3 SYMPK PSMD6 ATP6V1H USP14 CALM3 DDX5 IPO5 RNASET2 OTUB1 HEXB TMED10 MICAL1 RPS13 ATP5F1D PLRG1 MTCH2 GLRX3 G6PD NAGA RPL7A GRK2 HSPA4L ZYX SFPQ PSMB2 SUN1 SRSF4 MAP1S MRC2 SLC16A3 BROX TRIM38 HBS1L PRG2 PSMD12 CALU ELOC MYL12A MNAT1 CIRBP TPD52L2 RNASEH2C EEF2 SNRNP200 SH3KBP1 HMG20A MCM5 ADAR CAPRIN1 DDX3X CDKN2AIP CKAP5 MGA RPS8 ACBD6 RCC2 WASHC4 COTL1 CDC73 TSNAX LSM5 PWP2 EIF3E KPNA1 POLR2B RPS4X CKAP4 CORO7 GRHPR RALY RPL26 TNPO1 AKR7A2 EIF4H CAPNS1 PSMC6 RPS6 TOP2B PRRC2C CDC40 SRI FDPS HDLBP DDX24 NOC4L ARHGAP1 WDR1 MAK16 ERAP1 CLASP1 SERPINB6 ASS1 VIM PSMB5 MAP1LC3B2 VTA1 EBP SDHC EMC7 PRPF4 PRPF8 EIF2S1 AARS1 EEF1A1 TIA1 PSMD5 ABCB10 RRM2 DDT PDS5A TUBB6 MBOAT7 GIGYF2 SIRPA VASP SFXN3 ATP2B4 MORF4L1 SQSTM1 COPG1 RPLP2 OGDH SRP54 NUMA1 TECR RPS26 NPM3 WDR76 EIF3I POMP TNPO3 BTF3 FKBP4 UBE2A SERPINB8 PGM1 POLR1B EMC1 UTP14A H1-2 SACM1L STRAP PRPF6 SNRNP40 RNPEP GLOD4 TMOD3 ANXA11 PGLS GTPBP4 ANAPC7 BLM MYO5A CPSF2 YWHAE VDAC3 TWF2 SMC1A CRKL SET PRKCSH NOM1 RPL14 TPT1 TFRC RRM1 CHD4 GSDMD HDAC1 FANCI DYNLT1 PHF10 WEE1 TPR UBE2L3 ABCF1 AIFM1 PFKP EIF1AX GRB2 CES1 RANBP2 EIF5 FIS1 PACSIN2 RAD21 PLK1 TRAP1 EIF2AK2 VAT1 RPA2 HMGB3 CHCHD2 NT5C2 AP2B1 HNRNPR NDUFS2 ACOT7 HSPA4 RBM14 PNPT1 ESF1 EIF2S3 RPN1 RNASEL TRIM25 ACTN4 GRSF1 UQCRC2 NDUFB4 ADD1 UTP15 CGAS MOGS RPS6KA1 PSMA7 RBM5 RAC2 TMED4 TAPBP RAB35 HNRNPDL CHORDC1 RPL24 MCTS1 CASP1 LIG1 RPL28 ARHGAP15 ZNF217 HSD17B10 RPL29 HMGB1 AGT FUS ERO1A AHNAK U2AF2 ARHGAP19 TOR1A CCT3 ADPGK PRDX1 RPL15 PDLIM7 PHGDH DNAJC7 ANXA2 SRGAP2 NARS1 TAGLN2 IPO9 RPS18 ALX1 FBL CSTF3 FASTKD5 RPL8 ATP5PO SCD TOR1AIP2 EIF2S2 DDX39A ADSS2 CELF2 ATP1B3 NUCKS1 OSTF1 ITGA4 HSPD1 TRIP12 EIF3K VEZF1 PGK1 U2SURP PAICS PSMB4 XPNPEP1 CALR MAP2K1 XPO5 H1-5 HINT1 IMPDH2 TMEM33 CCNT1 ST7 PLEK LMNA SRPK1 AP1B1 FERMT3 TCP1 TOMM5 CAT RBM8A PPP2R5D EIF3L BID NOL7 PGD SRP72 REPS1 APOBEC3C GPI RPL21 SAP18 ATP5PD SPCS1 MRM3 APOC2 FAM162A ZFAND6 FADS2 RAP2B SAMM50 PPP1R18 FABP5
Column: BLOOD_BLD-2024-027822-mmc2.xlsx-Table_S10C-Unnamed_1

Paper: PMC12824680 (part 2 of 3)
